Paper: PMC7136203
Source: Rummagene, which extracts columns of genes from supplementary tables. Genes are given as human symbols even where the study used another organism, and not in the table's order.

Column: 41467_2020_15548_MOESM3_ESM.xlsx-Table_S4-Unnamed_2
Caption: taken at 1000x magnification. A list of the organoid cultures generated is provided in **Supplementary Data**  Supplementary Data 1
Genes (6): ATM BRCA1 BRCA2 CHEK2 PALB2 TP53
